Paper: PMC6286188
Gene lists read by software from the paper's tables and supplementary files (Rummagene). Names were converted to human gene symbols, whatever the organism studied; row order is not kept.

Column: mmc4.xlsx-Supplementary_Table6-Unnamed_1; mmc5.xlsx-Supplementary_Table7-Unnamed_1
Caption: Supplementary material 4
Genes (14): AGPAT4, AHRR, APBA2, CCL25, F2RL3, GFI1, GNG12, MACROD2, MAD1L1, NDE1, PRRT1, PRSS23, RARG, TLR9
